Paper: PMC8044168
Gene lists read by software from the paper's tables and supplementary files (Rummagene). Names were converted to human gene symbols, whatever the organism studied; row order is not kept.

Column: 41467_2021_22567_MOESM6_ESM.xlsx-Nonsense_variants_Gene_list-Gene_Synonyms
Caption: impact. The genes name for the nonsense and nonsynonymous variants are presented in Dataset **S2**  Supplementary Data 2
Genes (790): QSOX2, PACSIN3, DNAH8, RNF149, KCNMB3, PTK6, NADSYN1, SENP1, AASS, FGD1, RAMAC, TREML1, GTPBP8, BACE2, TCEA3, TNFRSF9, AMPH, DNAJC13, MSI2, ZNFX1, CFAP46, HSD17B6, GCC1, ZCCHC18, PDE4A, GLDN, COMMD10, NRIP1, WDR49, FOCAD, TMEM80, SGPL1, BCAP29, SLC35A5, KRT32, OBSCN, MEGF6, RPS6KC1, SPATA17, ERCC5, FTCD, DHRS13, RIMBP3C, TMCO6, PLXNB2, RTL3, RAB3IP, CDC20B, GPATCH2, ABCA2, PHLDB3, SLC2A7, TAAR5, ANGPTL3, HCRT, CCDC80, ANKK1, KRT35, SGSH, MAN2B1, EXPH5, PRKD3, AHI1, CA13, PCDHB3, SERTAD4, RTEL1, THAP10, NOX5, TXNL4A, KIAA0319L, ZNF532, LHX3, EXOC6B, DCBLD2, LAIR1, DDX39A, PTP4A1, NLRP1, CTPS2, RBP3, MTERF3, KCTD2, NCKAP1L, LYG2, CD27, MUC13, ARHGAP45, GSG1, PHF20, ULK1, GRIPAP1, LACC1, PSMG2, CPQ, MPP7, APOBEC3B, CD1C, HSPA9, MMP25, MARCHF6, RNF7, TTC27, ADGRF3, KISS1, CTTNBP2, APOBR, RNF150, RALGAPA2, SIM2, RTN4RL1, TRMT6, ABCC3, HRH3, WTIP, ANKDD1B, PPCS, PRAME, HOXA10, PPP1R21, LSM1, MAPK6, TRIM44, NCAPD2, PARP8, NPAS2, MLH1, BCAS2, KLF16, ZC3H3, IMMP2L, PBX4, TEP1, CAPN12, FOXR2, SPAG5, INSL3, THSD7B, PADI3, ADAM32, URB2, PCDHB11, GPR179, WHRN, ALOX15, TRO, SLC4A9, SLPI, AOC3, RBMX, IFIT2, SIGLEC5, VCL, CD2, DNAH3, UBQLNL, SLC20A2, SPTBN4, PLK3, TMPRSS7, SRSF3, LRRC71, MELTF, ZNF777, ASS1, FAM111A, PLEKHM1, MS4A12, DUSP22, CD180, STK36, CCL16, DMD, XIRP2, METTL14, NTN5, ZNF334, MAX, YARS2, ABCC11, RETSAT, SEC31B, QTGAL, FABP2, OSBPL2, MLKL, CNOT4, GPA33, SLC51A, NADK2, LTF, BAIAP3, RSPH6A, CLSTN2, ZNF790, CATSPER4, B3GALT6, ZNF251, TRIB3, CCT8, STAT3, TASP1, GSDMA, TPSB2, IRAK1, ACTB, KIRREL2, DTD2, ARL14, FASTKD5, LYST, AKIRIN1, ZNF775, MYLK4, PRR14L, CA12, ADGRB1, MCUB, ALDH3A1, OAS3, CPXM2, PRRC2B, GRB7, GARIN5B, TUBGCP6, CACNA1F, CACNG8, SRMS, CCDC77, ABCC10, PRUNE2, SLA2, SHBG, CCDC149, AAGAB, ZNF875, DIP2A, KIF16B, ITGA3, TRIM54, PTGS2, PCDHA5, MRPL55, LIM2, C1GALT1, ABCC5, NUP42, MOB3B, PARD3B, PTPRQ, TMPRSS11B, GPHB5, LIPI, GPR171, TNFAIP1, SALL3, ADGRF4, AKR1A1, FAM186A, PLA1A, MYOC, QRICH2, FAM167A, DPYSL2, FREM3, NXF3, NFASC, PCDHB2, ALOXE3, NIPA2, SDR42E2, MRM2, SMCO2, ARB2A, GTF2IRD2B, MME, STARD9, MRPL43, PCNT, TMEM202, PCYT2, DNAH9, PPP1R37, XTBD1, GALNT8, SLIT3, DEPDC1, LCTL, ABCG8, TRIM10, FAHD2A, IL22RA1, NLRP4, TMPRSS11F, RBM34, CSN3, MCOLN2, FAM161A, KRT73, DZIP1L, TFAP2E, AMER1, IQCC, CDK5RAP2, NDUFA10, PTPN18, EIF3K, PPP1R16A, CLDN5, RIPK3, KRT79, CD248, CSMD2, DCT, PER2, DYNLT1, WWC2, VWA2, CD300LD, SERPINA3, ACOD1, METTL4, YWHAZ, RWDD2A, PEX1, HS3ST6, CRELD2, ABCA10, TGM5, CPA4, COL20A1, CCDC51, PTX4, PARP4, PPP4R3A, TMPRSS13, SLC7A10, MYBPHL, TTLL3, MFN2, CHRNB1, GORAB, TRPM7, NIP7, PRTFDC1, STRN3, ETF1, NAT16, RNF157, ABCG5, PRDM15, HEMGN, TRAFD1, RENBP, THOP1, RPL10A, DENND1C, ADPGK, KRT77, SIGLEC12, HNRNPDL, PKD1L3, STAT5B, MFN1, YTHDF3, CCDC154, ANKRD23, CLTCL1, CDC34, VWA5A, PARP9, MOB1A, BDNF, RANBP10, WRAP73, STK17A, COL13A1, LPXN, LSG1, HK3, ME1, NOBOX, TBC1D30, FSIP2, ZNF585A, DTX3L, AMBN, EAPP, NTMT1, KEAP1, PHF21B, ZSCAN30, EPB41L3, PITRM1, SACK1C, PNPLA1, TMEM176A, BPIFB6, ICAM1, SMPDL3B, ISCA1, IGF2BP3, GASK1B, ANKRD37, POLR3B, FGD3, EVPL, DOCK5, NKAP, NCAPD3, DET1, PRAM1, ANKS1A, HGH1, TRIO, LENG8, KLHL18, CTBP1, L3MBTL1, DDX6, GSTO1, TP53I13, NPRL2, ILDR1, SACK1G, PZP, PTPRH, ERMAP, S100A4, ARAP1, SPON2, TRMT2B, ALOX12B, OPA1, MAPK12, OXER1, RPS29, PRKCH, AP1G2, PKD1L2, CTRC, LCT, HRH4, ZZEF1, NLRC4, LAD1, CATSPERB, ASIC4, DHRS2, P2RY4, CALML4, SPG7, CTRL, MMP12, CASP12, SLC10A1, UXT, MSS51, IL7R, ANXA2R, RPS3A, SLC22A13, PRKAG3, NPFFR2, SLC14A1, METTL21A, DNAH17, ZFP64, SACK1F, VAMP2, NELFE, RABGAP1L, CAMK1G, IL6R, MYOM2, TATDN2, SLC2A4, KTN1, CEP41, CES4A, CACNA1A, ECE2, TLL2, ZNF785, TROAP, SLC45A4, ETS1, RTN3, KIAA1549L, MCF2L2, CHADL, NLRP10, OSBPL5, IL20, SUSD2, NAIP, HYAL1, ZNF485, SRSF4, SEZ6L, BTBD19, TRIM38, VMO1, SIX4, BLM, WDR48, ZNF436, NUDT17, TDRD7, ASPG, KRT6B, IL12RB2, ESCO2, FNDC1, EIF2AK4, CLEC10A, PADI4, FAM186B, MYADM, PLCXD1, ZMYND8, NRXN3, KDM6B, ADRB2, PLEKHB2, EHHADH, SCD5, FMO2, CAPN5, EFHB, LRFN1, PNLIPRP1, LRIG3, ANAPC1, AQP1, TMPRSS2, FCRL1, PNMA3, MUC16, NIPAL4, MAN1B1, KLK14, DNAI2, RNF213, EME2, PARP15, EPHA8, DEAF1, NHERF2, CNGA2, IMP3, UBAP2, FPR2, OSBPL3, KRTCAP2, OVCH1, ZNF112, PLEKHG2, CD244, SAMD15, SH2D7, PKD2, GNL3, N4BP1, MRGPRX1, RNF25, IRAK2, OAS2, ITGAX, PRSS36, ZSCAN31, KCNAB1, CFDP1, LY9, AKT1S1, AEBP1, ABCA13, GREB1, DCAF11, CIB1, HNRNPH3, ITGAD, TANGO2, RBSN, DCDC2B, CACNA2D4, MST1R, IGSF22, APCDD1L, SMOC2, TRMT61B, RASGRP4, TNIP1, TFRC, OXR1, TCHHL1, ACADS, CLK2, PCDHGA1, TSKU, EDNRA, CIDEC, CDH24, TSPAN10, DRC9, PODN, SULT1E1, PRXL2A, FTO, GPR68, ENTREP2, ADAMTSL4, CCDC14, SPTY2D1, STAG2, DYDC2, CATSPERD, ORC4, SLC2A11, EPPK1, TMEM44, FAM3C, MOV10L1, FAF2, MRM1, GNL3L, TAPT1, CMTM5, PLCD4, CHMP1A, CES2, JPT1, SFTPC, TNFRSF11A, GCKR, ICOSLG, DLGAP2, ASPNAT, SEMA3E, CAMK2B, CIDEB, EFCAB8, C3AR1, ERC2, GUSB, LRP4, SMOC1, MED22, GAB3, PAMR1, RHOU, HTR3E, CHP1, ROCK2, PHKB, CAPN8, MCRS1, PON1, ACOXL, SLC7A2, FABP3, SPDL1, COL17A1, LPO, RXFP2, STARD4, DNMBP, GDF6, MIER3, SUSD5, ARGFX, ITIH1, SYNE3, TJP1, CHIT1, LALBA, SMYD2, MYH4, TG, MACC1, KRT74, KLKB1, MCHR2, PIH1D1, ACSS1, PDZD4, PKHD1L1, POLRMT, CARD14, SPSB3, OTOS, PDE1C, CSF1, VWA8, POLA2, CLEC1A, GNG7, TLR4, ZNF488, SDCCAG8, SIPA1, ATP13A4, HDAC5, SERPINE3, SAPCD1, NYNRIN, GFRAL, LOX, RNASE8, FAM178B, MUC21, PFKM, SCN5A, TP53BP1, LAMC2, ZSCAN26, BMAL1, APOBEC4, FRMPD4, FADS6, DNAH2, FUZ, CLEC3A, CHCHD3, ADGRV1, CEMIP2, ZBTB11, TAAR9, SHROOM3, SHCBP1, HHIPL2, UNC45A, PPP1R1A, SLC33A2, MTMR3, CASP7, PPP1R14D, LILRA6, IGFN1, ATF7IP, LRRD1, ANGPTL4, MIA3, HAPLN4, RAD51D, PABPN1L, SMARCE1, WDR44, MCPH1, LRRC14B, XYLB, BRD9, AKIRIN2, AADACL2, ITIH6, ANAPC13, IMPG1, CDH4, TNIK, INHBB, TTC21B, ENDOV, MYO3B, ZNF513, LRRFIP1, CDK5RAP1, FZD10, ZNF667, OPTC, SPATA31C1, BCO2, SYBU, MYLK3, QPCT, S100A2, MYH13, USP16, TMPPE, MMRN1, ACAP1, AQP10, CKAP4, EIF2AK3, TBX10, SLC27A5, THPO, ITGA11, KCNK7, PFKFB1, KRT19
